Gene lists read by software from the paper's tables and supplementary files (Rummagene). Names were converted to human gene symbols, whatever the organism studied; row order is not kept.

Genes (10): ACKR2, MAB21L3, HMX1, GPANK1, F5, ATP5PF, C5, TWF1, CLIC1, ARHGEF15
Column: pone.0204792.s005.xlsx-Figure_2B-_RTCA-Unnamed_15
Caption: Data for figures.(XLSX)  Click here for additional data file

Paper: PMC6181300
